Paper: PMC6473600
Gene lists read by software from the paper's tables and supplementary files (Rummagene). Names were converted to human gene symbols, whatever the organism studied; row order is not kept.

Column: gels-05-00007.nxml--Carbon_Index
Caption: Initially, all gelling systems (**Table 5**)  Gelling system formulations prepared with PAM–AMPS–NVP terpolymer, polycationic bentonite, and PEI with 70,000 kg/kmol and pH value of 11 in injection water or field waterF1F2F3F4F5F6F7
Genes (8): C12orf57 C2 C3 C4A C5 C6 C7 C9

Column: gels-05-00007.nxml--Formulations
Genes (5): ATP5PF F2 F3 F5 F7
